Paper: PMC5240939
Gene lists read by software from the paper's tables and supplementary files (Rummagene). Names were converted to human gene symbols, whatever the organism studied; row order is not kept.

Column: pone.0169516.s003.docx-0-Gene
Caption: also searched in the GTEx database for SNPs that had cis-eQTL effect on ICAM1 (**S2 Table**)  The GTEx database for SNPs that had cis-eQTL effect on ICAM1.(DOCX)  Click here for additional data file
Genes (5): CDC37 FDX2 ICAM1 ICAM4 ZGLP1
